Paper: PMC9822106 (part 66 of 178)
Source: Rummagene, which extracts columns of genes from supplementary tables. Genes are given as human symbols even where the study used another organism, and not in the table's order.

Column: pcbi.1010761.s009.xlsx-Epi_GEMs-V763
Genes (48): ANO9, HSDL1, LARP4B, MYL9, RPS6KA5, C6orf132, ANKRD22, IGF2, S100B, ZNF211, SP140L, PPP3R1, PAFAH2, ELL, DAPK2, FURIN, GATAD2B, ZNF736, RRAD, FABP4, EDEM3, CDKN2C, SAMD1, P2RY11, GM2A, GMFB, SEMA3B, MAP3K7, FAM13B, PHTF2, CST7, RERE, FOS, ATP2B4, H2BC21, NEDD9, LTN1, LMOD3, GPAT3, CUL2, CSF2RB, ZCCHC8, C6orf136, PCNX4, C5AR2, ZNF26, COL7A1, LSM14B

Column: pcbi.1010761.s009.xlsx-Epi_GEMs-V764
Genes (46): TMEM170B, PER1, APOL1, FBXO44, RBM33, FAM174B, RADX, STX12, GRK3, LGALS8, CASC3, KLF7, S100PBP, AMN1, ATG2A, CTSL, ZNF605, ATP13A2, EDRF1, DDX19A, TMEM181, UTY, C1orf21, DYNC1LI2, MAP3K7, TRIM11, ATXN7L3B, HDAC10, CLASRP, TTYH3, TRMT10C, HBA2, SLC38A7, ZRANB1, FRMD4B, RXRB, ZNF398, FAM53C, ERP27, ZNF451, LIMD1, RAD9A, CXCL1, LRRC69, ATF1, DIPK2B

Column: pcbi.1010761.s009.xlsx-Epi_GEMs-V765
Genes (45): C1GALT1, MEGF9, PEX39, CEP128, PPP1R21, ZNF292, SPOP, DGKH, ZBED4, XYLT2, ATP6V1E2, RASSF4, TEPSIN, CD69, BANP, EXOSC6, SNTB2, TAF6L, UBR5, FHIP1B, MRC1, ABCD4, BRD9, MOB1B, CCDC159, ANKRD49, AGER, KHDC4, CAPRIN2, SC5D, CPEB4, PRKAA1, STAT2, GMCL1, BCL9L, TMEM63A, ETV1, ZNRF1, PPM1M, RIT1, CTBP2, PHTF2, CRYZL1, ZNF875, ZNF516

Column: pcbi.1010761.s009.xlsx-Epi_GEMs-V766
Genes (45): ECM2, LCORL, UBR2, PREPL, ZNF587B, TRMT10C, TRMT13, FAM110A, NFE2, RBBP5, USP53, NR4A2, CUL3, ZNF148, SLC2A3, STK11, CDK11B, EXOC1, PPFIBP1, ERP27, METTL4, RASSF7, GPATCH2L, ANO6, NEFL, RNF146, CTSW, SERPINE2, GABARAP, HTRA3, ZNF134, SCAI, CUX1, BCL2L11, ATP6V0A2, SEC16A, HACD1, DCP2, ZBED6, CAMK2D, RAB4B, SMG6, UBXN7, NUP160, RNF41

Column: pcbi.1010761.s009.xlsx-Epi_GEMs-V767
Genes (46): HNMT, XPO7, LAT2, USPL1, AP1S2, ZNF506, SMIM14, CEP192, UBXN2A, FYRD1, TMEM209, TAB2, ATG13, ASS1, SVIL, C6orf47, SH3YL1, ARSD, CUTC, HCFC1, STRN4, TNFRSF25, TK2, AP2B1, UGGT1, DICER1, AGO2, METTL3, C11orf71, UBA1, KLHL28, NKAPD1, ZNF37A, IL18RAP, TBC1D9, PUM2, ORAI2, SOCS5, AEBP2, C6orf132, GOLGB1, OSGEPL1, TRIM13, POLK, NPEPPS, MAP3K5

Column: pcbi.1010761.s009.xlsx-Epi_GEMs-V768
Genes (45): BCL2A1, RALGAPA1, PIKFYVE, CHM, PLBD1, TCP11L2, LAMC1, MAP3K3, GTF3C1, PGGHG, TNPO3, ZNF319, NFYA, OSM, SETD4, CLN3, ADAT1, LSR, KMT2C, CEP170, PAK1, PANK3, KIF21A, ATOSA, EME2, ZNF385D, RNF103, LCOR, ZNF292, WHRN, OPRL1, ZNF264, CDK19, ZBTB43, WASHC4, PCYT2, WDR26, R3HDM2, ZNF830, FAM217B, LDLRAP1, TENT2, CA11, FRMD4B, GMIP

Column: pcbi.1010761.s009.xlsx-Epi_GEMs-V769
Genes (44): HDAC7, ID3, HIP1, SNX30, COG5, KIAA0319L, BOD1L1, SYK, CHST2, OVOL1, CR2, WDTC1, ATP6V0A2, ASB2, RASA2, RNF146, STAG1, ZC3H18, TENT2, COG8, HSPA1L, FBXO48, XAB2, CENPC, ACSL4, CCDC50, PI4KA, KIF2A, SH2B3, GADD45G, RAB30, SFRP4, ZNF544, MINDY2, HMGCS1, SEMA3C, RNF144B, PRMT2IP, SLC8B1, MANBA, TIA1, DPP8, ITPR2, FMO4

Column: pcbi.1010761.s009.xlsx-Epi_GEMs-V770
Genes (45): CUL3, IL4I1, RFX1, ZNF28, SETD2, KIF1B, MACIR, PNPLA8, GSK3B, MAFF, THAP2, YY1AP1, AGA, ODAD3, HSD17B7, ANKRD55, TMEM60, UVSSA, ABLIM1, ATF2, CEP170, RREB1, GRN, ABCA5, TGFBR3L, HOXB4, USP12, FBXW11, TUT7, DPF2, SUN1, CKS2, AFAP1L2, AP3M2, SLC38A7, ATP13A2, EPG5, LRRC37A2, NSF, OAF, SLC16A4, RRP12, CYBRD1, IL9R, NAA25

Column: pcbi.1010761.s009.xlsx-Epi_GEMs-V771
Genes (47): CPT1A, STXBP2, ISG20, CDK17, BLOC1S6, LHPP, RECQL, RGPD5, CHML, DHX8, SLC25A30, ZNF548, GALNT7, NEK8, CITED2, FAABTP, HAVCR2, IDE, DUSP2, ZC3H8, CMTM2, TMEM144, ICOSLG, NR4A1, PI3, RPS6KA4, H2AX, PHF6, VNN2, VAV3, KIAA0319L, CIPC, STX16, CD38, VAMP4, AMPD2, GCA, COL18A1, YTHDF3, RBM22, CCL22, TMEM33, KRT6C, EDEM1, KIF13A, FAM76A, USPL1

Column: pcbi.1010761.s009.xlsx-Epi_GEMs-V772
Genes (48): GXYLT1, EDEM1, CENPC, GRHL1, ADAM17, C2CD3, SCAMP4, CERT1, HPS1, ZNF143, CPPED1, AGL, NIPAL3, IL3RA, DDX60, ABHD13, ATG13, NRP1, SCT, RRAS2, CCDC30, DCAF1, ZBTB40, GBP3, AKAP17A, HELB, SETDB2, ZNF414, KLF10, GRIPAP1, TRIM25, TLE3, MEGF9, LENG1, ZBTB33, PPP3CB, XPO4, ATP2B4, FICD, XPA, MPRIP, FCER1G, SFMBT2, AKAP7, TMEM80, ATMIN, KIN, FCHSD1

Column: pcbi.1010761.s009.xlsx-Epi_GEMs-V773
Genes (46): SCAF8, BAG5, NUDT19, AGA, CD40, F3, OSM, GRIPAP1, RAB30, SWSAP1, COP1, MCPH1, SUN1, NCF1, ZNF324, ANKH, RAB3D, PGAP3, ZNF420, PRKX, SGMS1, ICE2, PHC3, TMEM170A, ARL8B, GATAD2A, MEF2A, VPS26B, HSPB1, CST1, UBR2, ATP13A3, OVOL1, UBA7, DIPK2A, CUL3, RCHY1, HCAR3, MNT, RHBDF2, FAM167B, RAD54L2, SLC30A7, RAD9A, ALKBH6, KIF2A

Column: pcbi.1010761.s009.xlsx-Epi_GEMs-V774
Genes (43): EAF1, FBXO28, MEF2A, USP28, WDR6, RBM10, CEP192, GRHL1, PPFIA1, IRAG2, RNASEL, SETD2, WDR54, STEAP1, GPAT3, NUDCD3, KRIT1, ING1, AHR, KIAA2013, RIPK2, RPS6KA5, STK26, CHMP6, ZKSCAN2, MYADM, TASOR, TUBGCP5, CORO7, PTGIR, TCAP, PCOLCE2, LRRC28, SEC24C, CCDC97, SIN3B, FBXL20, PHACTR4, KLHL9, PGD, DMTF1, ZNF333, VHL

Column: pcbi.1010761.s009.xlsx-Epi_GEMs-V775
Genes (43): ZNF296, A2ML1, SMNDC1, CEP192, EPB41, NHLRC4, VSTM1, JUP, CALCRL, DIP2B, IFITM1, POLK, MT1G, WHAMM, THADA, B3GNT2, SESTD1, AKAP8L, MLLT6, PIF1, APPL1, TAOK1, CST1, FDXACB1, KRIT1, RNF113A, TMEM91, GADD45A, WASHC1, GSK3B, SMIM1, GPD2, USP18, SLC49A3, TGFBRAP1, SLC7A6, MLKL, ZNF600, ST6GAL1, AP2B1, IST1, KMT5B, ZNF7

Column: pcbi.1010761.s009.xlsx-Epi_GEMs-V776
Genes (39): C1orf174, KRT6A, HSD17B7, DYNC2I1, PHF3, PLEKHN1, TBC1D5, CH25H, TENT2, SPRY1, CNOT4, TOP3A, SEL1L, PLXNB2, ATM, MAPK14, ADAM12, H2AC6, PDP2, WARS1, PPWD1, INTS3, PTGDS, DENND4B, PTGR3, TARS3, RAB27B, PLBD1, CHD1L, PPFIA1, ARMCX5, TYMS, BROX, UNK, TRIM13, SYK, FAM91A1, DOCK10, PPP2R2B

Column: pcbi.1010761.s009.xlsx-Epi_GEMs-V777
Genes (46): KMT5B, C12orf75, FXYD2, CDK12, ERO1A, FAM43A, CPM, TREM2, KIDINS220, TMEM63A, CHST2, XPO1, ATOSB, FIBIN, AP1S3, RANGRF, ESCO1, SHD, MED1, SNX14, ZNF638, GCNT1, EXD3, ZC3H4, UBR3, MROH8, IL23A, ZNF345, GBP3, EXOC3, ASB8, SMCO4, MNT, ZNF785, SEC23IP, TOX2, ZNF516, SIPA1L3, DNMT3A, LRIF1, NDRG2, MPPE1, METTL8, MTUS1, APLN, EPB41L3

Column: pcbi.1010761.s009.xlsx-Epi_GEMs-V778
Genes (48): SLC4A7, MAP3K10, TMCO6, EXD3, PARP8, GAK, LACTB, NECTIN2, PHACTR1, NFATC1, SLC20A1, ESYT2, TMEM209, CWC22, TMEM107, GTPBP2, CHUK, JMJD6, RIN3, TARBP1, BTN2A1, ALKBH6, PPP6R3, H4C8, ABAT, SMG5, MBD6, ABHD14A, MPHOSPH9, RRAS2, ARID4A, SKIC2, DBF4, PLXNA3, RNF130, ELMO1, LAMA4, SLPI, LATS1, KLHL21, SMAGP, TMUB2, GRIPAP1, OAS3, RPS6KA3, FAM13B, ZNF200, SLN

Column: pcbi.1010761.s009.xlsx-Epi_GEMs-V779
Genes (39): PHACTR4, KIAA2013, APOE, STAMBPL1, FNDC3A, BAG5, ATF7IP, LRFN1, SLC40A1, TCP11L2, ZBTB41, MBOAT1, PXN, DISC1, CNNM3, CAPRIN2, MED15, RAD1, PLAUR, ATP9B, RBM33, COL12A1, RPRD1A, CIDEB, SAA2, FAM221A, ITM2C, S100P, FES, RAB3GAP1, SLMAP, RPGR, MS4A4A, MCM3, CWC25, MR1, TLE3, RSKR, STXBP6

Column: pcbi.1010761.s009.xlsx-Epi_GEMs-V780
Genes (44): CCDC174, MKNK1, ANKHD1, PATZ1, TRIM11, HES4, NPAT, SLC6A6, AK9, ZNF467, SEC23A, BTN3A1, JUP, ZMIZ1, PRKCA, RNF24, ASXL1, FAM111A, RTKN2, NDST2, RPA1, PRKACA, ZDHHC21, NR1D2, ZNF587, INTS4, SAMTOR, NPLOC4, TULP4, AGL, EHMT2, GEMIN7, TMEM168, PIP4P2, LIMA1, S100A2, TRIM14, LTB4R, HELZ, FAM43A, NOMO1, GNB5, ABCD4, RBKS

Column: pcbi.1010761.s009.xlsx-Epi_GEMs-V781
Genes (50): TMEM245, POM121C, GDAP2, ABCA1, LIG4, B4GALT5, HERC3, BLOC1S6, BAG3, H6PD, F8A1, PDGFRA, ZC3H10, ARSA, THBS4, LDLR, SNAPC4, HK2, PHF3, BDP1, ZNF277, SMAD5, MLH3, ZNF304, SMARCA2, ARK2C, RAD9A, MFGE8, STAG1, GMEB1, KLF2, ANKAR, FOXJ2, SVIL, MAFK, PROCA1, METTL17, LGMN, BAMBI, EFNA5, TNIK, RANGRF, SLC17A5, HBB, ASB1, TSLIG2, SH3YL1, ZFYVE27, VCPKMT, PLPP5

Column: pcbi.1010761.s009.xlsx-Epi_GEMs-V782
Genes (49): ZNF134, TIFA, CBL, WDR7, PRKCD, ZBTB25, TBC1D20, MTMR12, STRN4, QSOX1, NUAK2, TIA1, MLYCD, BLTP1, FGF7, RNGTT, RPS6KA5, PARD6B, LTN1, WDR26, KDM5D, TLE3, PRRC2B, TOP3A, H2BC11, PAFAH2, SELENOM, IL36G, FOXP3, ANKZF1, CCDC28A, IP6K1, KLHL18, IRF9, SETD7, COL14A1, SLC25A24, PROK2, SH3BGRL2, TIE1, MX2, CIART, AMFR, KIF13A, SLC17A5, NBEAL2, ALDH2, CTBP2, RIT1

Column: pcbi.1010761.s009.xlsx-Epi_GEMs-V783
Genes (45): CPSF2, POLR3E, MRTFB, ZNF143, NPRL2, GTPBP1, LIPA, ZFP14, IFIT5, GOLGA4, TBC1D4, ZNF287, EML2, HERC3, VPS41, ARIH2, MROH1, COG8, CLEC5A, NOTCH4, CDK11A, CSGALNACT2, PLK2, PARD6B, CDKN1A, PRKACA, RENBP, PBX4, CDK13, PGAP6, PLEK, RB1, CYP2R1, YJU2B, BMP2K, STRN, IQCB1, SMC1A, YTHDF3, G2E3, GATD3, NFX1, TPSAB1, B3GNT5, SYNJ2BP

Column: pcbi.1010761.s009.xlsx-Epi_GEMs-V784
Genes (46): CLN8, CMIP, IL1RN, CAAP1, HOOK3, RABGAP1, SH2B2, GALNT2, CSF2, ZMIZ1, RNASEK, ATG16L2, NBPF12, PPP2R5A, EGFL6, CNOT8, HUWE1, EMILIN2, AP1M1, TAB3, SMARCA2, CLEC4D, ITPRID2, RAB31, CMPK2, ZNF517, YY1AP1, ZNF461, METTL15, MLLT6, INTS8, CREBZF, GXYLT1, NBPF19, TMEM106B, SKIC3, ZMYM5, OSBPL5, UBR3, KCTD18, MMRN1, WDR82, STX17, SP3, IKBKE, MFAP2

Column: pcbi.1010761.s009.xlsx-Epi_GEMs-V785
Genes (47): NUP58, BFSP2, RPS6KA3, OSTM1, ACOX1, STK32C, LRCH3, ETNK1, PEX26, DNAJC5, ATXN7L1, FBXO9, SIRT1, PPM1F, ZNF394, CCL2, RBM48, ITGB2, SERPINB9, HBA1, LRRC58, SLC25A38, NNT, ZNF564, MDM4, KIAA0319L, SYNE2, TMEM60, SESTD1, ZNF281, ZNF668, SPIN4, PBX2, R3HCC1L, LAG3, RRAS2, RIT1, HSPBAP1, STX1A, CFAP410, NFKBID, EMILIN2, GOLGA7B, NF1, RND1, NIN, BANP

Column: pcbi.1010761.s009.xlsx-Epi_GEMs-V786
Genes (48): TLR6, BMPR2, RNASE1, DUSP18, ZC3H4, APOOL, MAN2B1, CHSY1, PPOX, PI4KB, VPS8, SMAD5, COP1, REL, FRYL, TACC3, MSR1, TPK1, RCOR3, ZNF721, MMS22L, NSMAF, VHL, H2BC15, GTF2IRD2, IGFBP7, KIAA0232, NPTN, WDR6, SMIM14, SMPD1, CDH13, KDM6A, RESF1, THEM4, MRE11, CDKAL1, ENG, UBR3, PGM2L1, CUL4A, SLC36A4, HERC2, UBQLN2, BRCC3, VPS36, ATP6V1B2, C9orf72

Column: pcbi.1010761.s009.xlsx-Epi_GEMs-V787
Genes (48): PPP6R3, MORC3, MTSS1, STK36, UBE2G2, TP53INP1, SYTL2, TOB2, TFDP2, ZNF354B, ITFG1, JMJD6, POLG, RRN3, IRAK1, NFATC1, CAVIN3, CSRP2, PYROXD2, CEP78, TMEM158, LMTK3, CNOT11, VPS50, UHRF2, TSLIG2, ZCCHC8, C21orf91, AVL9, VPS54, IRF2BPL, STK11, LYPD3, C2CD2L, MAN2C1, EFNA5, YLPM1, TYW5, GMEB1, NEO1, BRWD3, BLTP3B, KRABD5, ARSD, SLC9A9, VCPIP1, FOXO3, EMILIN2

Column: pcbi.1010761.s009.xlsx-Epi_GEMs-V788
Genes (42): DHX58, GTF2IRD2, TRIM14, UBE2G2, ZNHIT6, CD5, BMI1, MEX3C, SVIL, ATP2B4, IFI44L, SEMA7A, DGCR2, PIGG, MTMR6, ZNRF1, ANKMY1, OGFRL1, KDM4B, FOSL2, ZC3H12A, NREP, RUFY1, USP22, SBNO2, PDPK1, ARHGAP27, GABARAPL1, TAF1, CACNA1A, CCND2, OASL, RAPGEF6, CALCRL, TC2N, A2ML1, ZNF431, CPNE8, ABCA5, ADNP, SATB1, COL6A1

Column: pcbi.1010761.s009.xlsx-Epi_GEMs-V789
Genes (46): ZNF747, APOOL, COL6A2, GK, PSME4, PER1, ZNF816, PKN2, RFWD3, EGLN1, PABIR3, VMO1, RFX7, CEBPB, PDS5A, MTMR3, SLK, S100A12, ZNF426, MED23, CRIM1, SLC35E3, ZXDC, TGFBR3L, INTS8, AUTS2, UQCC5, MTF1, MAL2, ELK3, MDM2, DOP1A, MGA, PCNX1, METAP1D, AGGF1, TMEM260, AKAP17A, BNC2, PRPF3, MAPKAPK2, CTHRC1, PLAUR, NEIL2, CPT1A, RAB27A

Column: pcbi.1010761.s009.xlsx-Epi_GEMs-V790
Genes (46): KANK3, RBM26, NPRL2, NOMO3, RPS6KA4, PLA2G6, SFT2D2, PHKG1, FOXO3, AKT2, KRTDAP, MRPS24, RBM34, NUP50, HERC4, TTLL4, SLC35E2B, HS3ST3B1, CAPRIN2, RNF6, WAPL, GMFB, SPATA20, RALGAPA1, KRT75, SLX1A, FCGBP, H2BC21, FAM117A, PLXDC2, FAR1, MAP1B, PPP2R5A, CTSO, WDR11, AP1G1, PHKG2, HEPHL1, FBXL3, SPTY2D1, MRPL53, RAPGEF3, METTL4, AHI1, TMEM245, TLNRD1

Column: pcbi.1010761.s009.xlsx-Epi_GEMs-V791
Genes (49): PRKAG2, SSBP3, ZNF181, NFKBIB, E2F3, KLHDC4, GALNT11, ADNP2, SP2, LCOR, STRN4, POLRMT, ZSCAN25, ATXN2, ATF2, TRIQK, BRD3, NEU3, TOR1AIP1, BOD1L1, PHACTR4, CHERP, NEO1, ZNF540, ARID1B, LAMB1, RASGEF1B, TMEM131, CCL4, SVIL, FKBP15, SLC39A9, GABBR1, RNF138, CWC25, TNNI2, CA9, GNLY, MINDY2, LIPE, LPAR2, BLOC1S6, UBE2G2, HEY1, PTGS1, CDK19, ELP2, SNX9, RC3H1

Column: pcbi.1010761.s009.xlsx-Epi_GEMs-V792
Genes (47): XBP1, STAT2, ADAMTS2, APOL1, NNT, USP47, VPS13C, KCTD18, DUSP22, FUT8, DGCR6, ZNF506, AGGF1, PCED1A, SRGAP3, SCPEP1, CUL3, CHI3L2, INTS15, PTGS1, CR1, ALDH2, ERRFI1, MCM3AP, MBD5, PIK3C2A, PI4KB, ZBTB18, KDM5C, SCO2, UBQLN2, TMUB2, LZTR1, JOSD1, R3HDM2, ASB8, MIB1, ANKZF1, PWWP2A, KLHDC7B, MLXIP, LILRB3, BAZ2B, ABCA2, ATG16L1, CLN8, AP3M2

Column: pcbi.1010761.s009.xlsx-Epi_GEMs-V793
Genes (47): SF3B3, CXCL6, CHST15, NPW, KLHL21, GRIPAP1, RNF141, ETV6, SLC51A, SLC25A38, FANCA, SMCHD1, PTGS2, MRPL10, AKAP8L, GNA13, AREG, DUSP5, SLC30A7, TLR1, SNED1, GTF2H2, MAP2K4, KDM4C, EML2, VCL, MXI1, NADK, PAQR3, BNIP3L, SDCBP2, CEP135, PCYT1A, JCHAIN, GAPVD1, FANCB, ZFR, RRM2B, RAP1GDS1, AP1G1, WDR26, TRAPPC14, NABP1, DHX37, RRP12, SETD1B, TMEM106B

Column: pcbi.1010761.s009.xlsx-Epi_GEMs-V794
Genes (44): TAF1, ZNF148, VPS8, ZNF136, VAMP1, CDC42EP4, FBXO34, ANKZF1, ZNF800, HERC4, MICAL2, FAM110A, MICAL3, SH2D3A, RAP2C, CES2, CHD8, MAN2C1, SMOX, PITPNM1, RNF103, USP19, UBXN11, C1GALT1, RAB31, ATP11B, LCORL, BRCC3, FOS, PPP1R3B, CSNK1G3, TRMO, CRISPLD2, ZDHHC6, ZNF518A, HERC5, MAP3K10, ASXL2, ACAD8, UBE2S, ATAD2B, UBXN2B, MLC1, TPM2

Column: pcbi.1010761.s009.xlsx-Epi_GEMs-V795
Genes (45): AGGF1, CLASP2, VEGFA, G2E3, FYRD1, IL6ST, CALCOCO1, SLC9A9, HMBOX1, LENG8, TTF1, MED17, FAM169A, SENP6, ATP13A3, USP22, IRF2BP2, RNF169, CMTR2, FILIP1, ING5, PRICKLE4, NXF1, ATP10A, CIC, SDR39U1, PARP12, WDR59, CEP290, ERAP1, NAP1L2, RAF1, MAOB, ZNF440, ZNF134, ADCY7, EIF3C, COL5A1, ARMCX5, NAB1, KIF21A, CORO7, NKRF, FZD3, EMP1

Column: pcbi.1010761.s009.xlsx-Epi_GEMs-V796
Genes (40): DUSP14, RPGR, JADE2, SEMA6B, RP2, HOOK3, ACTB, PLEKHF2, DYNC1LI2, UGGT1, ZNF333, CTHRC1, CDS2, RAB12, ASXL1, EIF3C, DSTYK, WDR26, E2F3, DNAJB1, LPCAT4, TMEM170A, BMAL1, BCAM, PREPL, RNASE7, DDX39B, PRDM1, MMP9, RAB9A, TP53I11, LRRC8B, ZDHHC1, ZNF507, MAPDA, ALDH3B1, RAMP2, GALT, ZBTB1, FBRS

Column: pcbi.1010761.s009.xlsx-Epi_GEMs-V797
Genes (48): EDN2, ZNF480, CCDC174, SNAP47, SDR16C5, VTI1A, CTSO, STAG3, KDM2B, ANKRA2, SPAST, PHLDA1, FAM13A, VHL, AKAP17A, KIF2A, MMP9, GAS7, ZBED6, MGST1, DAB2, GALNT7, RBL1, RABGAP1, SIPA1L3, HTT, L3MBTL3, RGS2, VPS26B, TCEANC2, INAFM1, GXYLT1, VEGFA, IL6R, NNT, TTC7A, TOM1, SOBP, DUS2, KRABD5, GNG7, TNKS, FIG4, TK1, PPOX, SPHK2, CAPN15, SERPINB9

Column: pcbi.1010761.s009.xlsx-Epi_GEMs-V798
Genes (48): TSC1, GABARAP, FABP3, AMPD2, ZNF426, ATF1, POLD4, PCDH9, OLIG1, C2orf76, FBLN1, PEAR1, TLE4, CALCOCO1, CGAS, CAPN15, CPNE8, NCOA7, NPAT, RBM12, NINL, LGALS8, TAOK1, STAT5B, VPS18, CDKN3, ZNF296, RNF141, POM121C, RSKR, KIF2A, DHX40, SFR1, SYK, ORC2, MAPK11, GNA13, EFNA1, ZNF708, ADM, EEIG2, RPAP2, PRSS8, ARMCX3, ZFR, CEP295, DHFR2, RPGR

Column: pcbi.1010761.s009.xlsx-Epi_GEMs-V799
Genes (45): VPS9D1, PTAR1, KLHL12, NBR1, STRN, VPS37B, MYO15B, SH3BP2, MTHFSD, B3GAT2, PILRB, GBA2, MEPCE, DLG1, MEF2D, RARRES2, EML2, ATP6V0A2, AGGF1, ARID2, MAP3K12, ASB1, ETFDH, ZNF571, IRGQ, CCDC80, SEC23IP, CAAP1, UTY, TET3, KLK10, ZCCHC3, ZNF91, RGS16, PPIF, RAB13, NEK9, PNPLA6, AMN1, ATP1B1, FAM199X, PEX26, UBOX5, AMFR, NEIL1

Column: pcbi.1010761.s009.xlsx-Epi_GEMs-V800
Genes (46): SP4, PHLDB3, WASHC1, SOCS2, A2ML1, RB1, ARHGAP1, ABHD2, PFKFB4, SLPI, PDS5A, C1orf174, UBQLN2, SYNC, VAMP1, CDK19, ADGRL4, NR4A2, TNFRSF25, ZBTB1, ATF7IP2, CFD, RPAP1, STX3, ASB8, VPS13D, KYAT1, C15orf40, SF3A1, COG3, FBXO46, GPD2, SMCHD1, ADTRP, PLPPR2, SENP6, ZNF776, ANKRD17, RNF135, PHC2, BRD9, STXBP6, NBPF19, TK1, ASF1A, PCNX1

Column: pcbi.1010761.s009.xlsx-Epi_GEMs-V801
Genes (45): TACC3, RPL3, KRI1, DYNC2I1, ATG9A, THSD1, MCOLN1, CCL3L3, MFGE8, CPSF2, WDR83, SETD2, AKAP8, DPP8, PSEN1, PPIP5K2, CSNK1G3, RNF4, ZNF302, SYNE2, SBF2, RAB11FIP4, TTC21A, TCP11L2, CA5B, CRTC2, PI4KB, DHX40, CTSL, RABGEF1, ZC3H8, CMIP, STRN, TSLIG3C, SLC25A37, PARP6, APOM, PTPN9, AP3M2, GIMAP5, NEDD1, C6orf136, KDM2A, SIRPA, TBC1D15

Column: pcbi.1010761.s009.xlsx-Epi_GEMs-V802
Genes (48): NLRP1, GOLGA8Q, PHAF1, HMG20A, CAPN15, TSHZ1, ARID4A, MXI1, MAGT1, VPS37B, FUOM, CYB561D2, MYO5A, XYLT1, CNEP1R1, ABCB10, ZBTB40, ZNF821, ELL2, CCDC88A, RNF220, NINL, GLYR1, MIDEAS, CARS2, H1-4, EHMT2, MAP4K5, MYL9, ACAD8, PKN2, RUNDC1, TRIM23, ADH7, SNCA, TRIOBP, SECISBP2L, ITGA10, MDM4, TYK2, PIGB, GSTA1, SFI1, ZNF324, USP53, EHMT1, DIP2A, CASD1

Column: pcbi.1010761.s009.xlsx-Epi_GEMs-V803
Genes (42): YLPM1, OAS2, ADM5, ERO1B, TIPARP, SIRT1, TIPE1, AGA, JADE1, ACOT7, CRLF3, NBEAL2, TTBK2, SNRNP48, ZNF316, CXCL2, CLEC16A, IGSF8, SLC7A6OS, ZNF703, ZNF212, TAS2R14, TMEM192, ZNFX1, ATXN7L1, SLC38A10, ATAD2B, YTHDF1, ZFR, MED29, MBOAT7, TMEM260, HIPK3, ARL14EP, RCAN1, KRT1, GIMAP7, TPD52, PUS7L, AKT3, RLF, ARMC7

Column: pcbi.1010761.s009.xlsx-Epi_GEMs-V804
Genes (46): SSX2IP, POLR1F, HCAR3, ADGRG1, ZSWIM8, CCL11, BEX2, CCNG2, KLHL9, ZNF394, MTMR4, NUMA1, TRAPPC2, TUBGCP2, MALL, ELMO2, LZTR1, CYB5D2, CNBD2, ATMIN, ABHD10, GOLGB1, ETV6, PCYT1A, KMT2C, NEK7, TENT5A, PLCL2, NCOA3, RPL3, LIF, ZNF28, GPAT4, NUP160, ATP6V1A, ABHD2, CEMIP2, SBNO2, TET2, RNASEK, NRF1, ANKS3, ATR, APOA1, RNF24, VPS54

Column: pcbi.1010761.s009.xlsx-Epi_GEMs-V805
Genes (46): TMCC1, PLIN2, SCAF8, CHST15, BLNK, RNF146, CXCL17, RARRES2, SOCS2, GRK5, ZBED5, GADD45G, PCYT1A, CDK11B, NAIF1, CLASRP, CC2D1A, UGGT1, ACTB, THADA, PLAC8, ZBTB2, CCL5, HSPA6, TMEM255B, DUSP22, MAFF, CCDC180, ARHGAP12, ZSCAN18, MFAP4, PPP6R2, NRIP1, POM121C, CLN8, PRKACB, MEX3C, FES, FHIT, IGF2R, NPRL2, FST, KCTD20, NUDCD3, MLLT10, PLCB1

Column: pcbi.1010761.s009.xlsx-Epi_GEMs-V806
Genes (42): ABL2, UBN2, TTBK2, TGM2, P2RY11, KLK10, NUMA1, MTM1, CCDC18, ADGRL2, EP400, SUSD1, ZFR, RDH11, TNKS, PALM, PPP1R35, SPOPL, CFD, ANKRD13A, QPCT, SMAD9, ZNF830, RB1, TRABD2A, PITPNC1, USP53, ULK1, PELI2, BLTP2, CTCF, ACAT1, HOOK3, USP33, MKNK1, CNN3, BROX, TRMT1, UTY, TTC7A, ETV2, CDK12

Column: pcbi.1010761.s009.xlsx-Epi_GEMs-V807
Genes (46): CREM, ZNF548, SNX18, STX1A, ENO2, THEM4, TRAPPC11, FAM110D, THAP6, PIGN, DBT, RNASEK, PAN3, PWWP2A, FNDC3A, PDE12, CCL7, DYNC1LI2, MYO1F, ZNF362, WDR11, CPNE7, NABP1, SH3YL1, CYP4V2, EIF5A2, CSRP2, CPSF7, PBXIP1, GNPAT, C11orf96, TPRG1, CUL5, DENND11, DYNLL2, SCRN2, SNX29, PDE7B, IKBKB, ZFP14, SENP7, NLRC5, GNA13, ABCG1, MTREX, COLGALT2

Column: pcbi.1010761.s009.xlsx-Epi_GEMs-V808
Genes (45): SOAT1, LEPR, ID4, CDK11A, PASK, NOTCH2, LRRK2, EPS8L1, ZC3H7A, TUBGCP5, FAM193B, METTL17, CCNY, NR4A2, ZNF787, TMEM106B, CNOT8, CCNL2, ABHD3, FOXO3, AP4S1, C1orf21, MCM3, S100A13, ZNF562, MAML3, INSIG1, SERINC5, TBC1D20, PHACTR4, EPS8, H6PD, SH2B1, CR2, KCNK12, CCNT2, PGBD2, ZNF284, INO80B, ITGB4, ZNF296, ICAM1, UBXN2B, CLK2, RNF135

Column: pcbi.1010761.s009.xlsx-Epi_GEMs-V809
Genes (42): SAMD9, RDH13, GSTM3, PLEKHH2, TOB2, ZGLP1, COL17A1, HSPA1B, UXS1, VRK3, VWA1, PBRM1, TMF1, TMEM87B, IST1, CCNL2, PMS1, FAM193B, ARL8A, ELMOD3, ZSCAN9, CLEC7A, ICAM1, ING5, SYNGAP1, RENBP, SAP30, SKIC2, KIF13A, TTC21A, POLR2M, RNF19B, CASP10, TFE3, STXBP2, ITCH, FCGR2B, POLD4, PLCG2, TMEM191B, TMEM267, SUSD6

Column: pcbi.1010761.s009.xlsx-Epi_GEMs-V810
Genes (46): SPINK6, CD226, HEATR3, PDIK1L, ATP10D, STIM1, BAHD1, HSP90AA1, RAPGEF1, NECAP1, FOXN2, SLC33A1, MDM2, TRPM7, ZMAT3, LEMD3, JARID2, RASA2, SLC6A6, RPGR, RAB5B, PNPLA8, HFE, TPCN1, IFI44, SCAMP1, S100A13, CHORDC1, CDKN2C, MCTP2, GPAT3, LETMD1, TRMO, NCK2, UBE2V1, SERPINB2, EMILIN1, WDR44, OGT, WDR76, TRAPPC11, SNX30, MTREX, SLC18B1, TCN2, DHRS3

Column: pcbi.1010761.s009.xlsx-Epi_GEMs-V811
Genes (47): GOLGA4, H4C8, KLHL17, DUSP14, MAP4K4, SCAF4, KCTD7, TMCC1, RHOB, IGF1, TIA1, FGFBP1, MED17, ZCCHC7, BACE2, RFFL, SLC30A7, WDR26, LYPD3, KANSL1, ZNF507, SLC37A3, UACA, GADD45B, RFX3, STK26, MTMR10, ZNF37A, PLEKHM1, DIP2A, ZNF280D, RAB11FIP2, ZNF480, SNAPC4, TM7SF2, EPHX2, PTBP2, MFAP4, NUDCD3, KBTBD2, NBN, ASPN, FSD1, FAM53C, OTUD5, TLE3, FBXL5

Column: pcbi.1010761.s009.xlsx-Epi_GEMs-V812
Genes (45): SETD5, NR2F2, CDK12, RALGAPA2, RBM12, LRRC2, DNASE1L3, IKZF5, KANSL2, GATAD2B, SAMSN1, SIDT2, EED, FAM13A, IFI6, SERPING1, MBTPS1, ANKRD17, FRAT2, RALGDS, ZNF2, RRAGB, TRPV2, FCHO1, ZNF227, RIN3, LYRM7, TMEM87B, CCAR2, ATG13, CCDC3, ATP2B1, GLE1, DUOX1, KRABD2, PSEN1, CCNL2, VAV3, INTS6L, MTREX, MTHFR, DHX58, PKIG, SOCS5, SLC26A2

Column: pcbi.1010761.s009.xlsx-Epi_GEMs-V813
Genes (47): MSC, TMEM267, HERC4, PARP6, NKD2, SLC39A9, ASB2, HYCC2, DMTF1, TARS3, SIN3A, SENP5, PLCB2, RBSN, LRP3, MAST3, SP1, CTBP1, ST3GAL2, MMP3, ADAT2, MON1B, CDC42EP3, SETD1A, HK2, PANK2, C2CD2L, TOB2, OPN3, NNT, IKZF2, CEACAM1, TBC1D20, SLC25A45, RAB1B, YTHDF3, SEMA4A, CCDC30, MDM2, TRUB1, POFUT2, ZNF445, PER1, ZNF487, ETFDH, ZC3H8, SRGAP3

Column: pcbi.1010761.s009.xlsx-Epi_GEMs-V814
Genes (42): CBLB, DCN, TSC2, GALNT10, CPEB4, KYNU, B3GNT7, ZBTB48, DGKH, CCNL2, AP1AR, ZNF799, GSN, YTHDF1, CYB5D1, ARHGEF9, OSGEPL1, CAMTA2, MMEL1, LHFPL6, RABGEF1, NAMPT, GCNT4, FEM1C, TUBGCP5, ATP8A1, MYLIP, NINL, EP300, GADD45A, USP9Y, PPP2R5E, CRCP, TGFBR3L, STAT6, R3HDM2, RNASEK, ESAM, LST1, RPA1, SEMA3B, CSNK1G3

Column: pcbi.1010761.s009.xlsx-Epi_GEMs-V815
Genes (42): NADSYN1, ZBTB37, ARHGAP12, MTERF1, PCSK5, UQCC5, EIF3C, USP9X, LRRC8C, AKR1C3, TNRC18, POLH, ZBTB35, CA5B, SLC38A7, SCYL3, RBM26, TTPAL, MDM4, GDPD5, SCAF8, LENG1, H2BC15, RNF19B, PPP6R2, ANKRD13A, PSEN1, TAF13, TAPBPL, RABEP2, ITGA2, ETV6, LGALS8, ARIH2, FMOD, OSM, MCRIP2, RARRES1, NPIPB5, GKAP1, TIMP2, INAFM1

Column: pcbi.1010761.s009.xlsx-Epi_GEMs-V816
Genes (42): TSLIG3B, GPR65, MMP14, TNK2, PPP4R3B, LYNX1, PLTP, B3GAT2, LYST, TMEM140, MAP3K11, DENND1B, USP9Y, KIAA2013, CAMK1D, RPP21, FST, EEF1G, TASOR2, ABL2, TMED8, TBX1, PDE6G, PI4KB, QSOX1, RAD1, FOXK2, RBM47, ADNP, ZNF273, EHMT1, DDX3Y, RIN2, ARL4A, SIK3, ATXN1, SEMA3B, ZNF830, APOL2, SAMD8, PSME4, PADI4

Column: pcbi.1010761.s009.xlsx-Epi_GEMs-V817
Genes (41): RIT1, CXCL3, BEX2, PPP1R21, ARHGAP1, YTHDF3, ZNF668, WDFY2, GPD2, ANKRA2, GUCY1A1, TCTA, ANGPT2, ABCD4, NCDN, ASB8, XRRA1, CHORDC1, KIAA0930, ATP6V1B2, CBL, FAM221A, SNTB2, LPGAT1, TBC1D14, DEGS2, AHR, STX17, XRCC4, TCOF1, MANBA, USP32, PPP2R5A, THADA, TTC31, NPC1, IGSF6, POLR1F, CD300A, ZHX2, CORO1C

Column: pcbi.1010761.s009.xlsx-Epi_GEMs-V818
Genes (49): USP4, U2AF1L4, UAP1, NFE2, SFT2D2, FOXO4, RANBP6, RAB33B, CREB3L2, CLEC16A, PROSER1, SMARCC2, ATF1, PAQR7, SLC26A11, PNPLA2, GGA2, RC3H1, APC, SNAI2, CITED2, SMCR8, PLPP5, ZEB2, DENND10, CTC1, H2AX, TLE4, WDFY1, ZNF518A, GNAO1, DDI2, RGP1, UBR5, DCP2, BTG2, PPP3R1, TSC22D2, IL2RA, ASRGL1, SELL, SEZ6, JMY, RESF1, RERE, ZAP70, UBXN2A, SMPD1, CLMB

Column: pcbi.1010761.s009.xlsx-Epi_GEMs-V819
Genes (43): ZBTB40, SSBP2, SERPINB9, RFTN1, GOLGB1, FAM193A, CCNT2, UBR1, SNX29, GSK3B, EPG5, ZMAT3, INPP5F, OBI1, SLC7A5, SELE, GLMN, GK, ZDHHC18, LTO1, NAPEPLD, CHST15, CLMB, ORMDL3, BTG1, TFDP2, CAAP1, TMEM107, PGPEP1, A2M, SYNGAP1, NFKBID, PDP2, NSF, SNAPC1, TMEM131, LMBR1L, ZBTB26, MYO6, AP1G2, SETD6, SOAT1, PCBP3

Column: pcbi.1010761.s009.xlsx-Epi_GEMs-V820
Genes (42): MSRB1, RXRA, URI1, SENP5, NFKB1, CPT1A, TSC22D2, MROH1, MAPKAPK2, ABCA1, TBPL1, TCHP, SPG11, BROX, ETV3, IRAK1, XAB2, PHC1, ASB7, SLC2A1, SYNC, NUP153, EGFL7, SLC30A4, PRKAA1, MGLL, RPS6KA4, SIPA1L3, NDST2, TMEM86B, RMND5A, DSG3, GALC, C3orf38, AP4E1, SLC30A7, SWAP70, NCOA4, BRPF3, SLC25A20, UBXN2A, TSC2

Column: pcbi.1010761.s009.xlsx-Epi_GEMs-V821
Genes (47): ARHGEF15, EAF1, C2orf76, TTC31, PSPC1, HSPB8, HDAC4, IPMK, DUSP16, POLD4, GPR137B, USP4, MTSS1, SWSAP1, ASB8, ZBTB48, PCDH9, AKR1C1, ASPSCR1, TMEM158, ZBTB25, SCEL, ARAP3, ZC3H12A, GPHRB, EFHC1, ARHGAP27, SLC25A24, CUL5, TUBB2A, SYMPK, GALNT2, WNT10A, HAS2, MARF1, TMX3, RAB13, PLPP5, OAF, PRKX, ZNHIT6, ZNF431, GSR, MAVS, GMCL1, ING5, MED17

Column: pcbi.1010761.s009.xlsx-Epi_GEMs-V822
Genes (47): KIF21A, PHTF2, CHMP6, PATJ, TANGO2, FAM221A, BKGD, UBR2, RAI14, KRT5, SBF1, TCTN3, ZFAND2A, POLR3E, NGLY1, COL13A1, MBD5, POGK, PRRT2, MCAM, MSRB1, CREB5, USP28, IL12RB1, ADAM17, PEX39, TOB2, LAPTM4A, SLC35E1, ZNF585B, RP9, KAT6A, GDF11, TARS3, LRRC17, SYT5, NPEPPS, CWF19L2, PI4KA, RNF24, FBXO46, ADPRM, SH2D3A, FASTKD5, OPA1, PTAFR, SPIN4

Column: pcbi.1010761.s009.xlsx-Epi_GEMs-V823
Genes (47): SLC16A7, ZFP91, AGO2, CCDC57, CKAP4, WDR73, PTCD3, SPATA2L, IL23A, NAGA, PEX26, SSBP2, BMAL1, ATP6V1B2, ICOSLG, ZNF506, LDLRAP1, SHTN1, SAMD4B, UBLCP1, ATXN3, GLIPR2, CENPV, ZNF182, FCMR, RPS29, MTHFR, VPS13D, C12orf76, USE1, MRPL10, NFE2, TSLIG3B, TOP2A, TRMT1, LILRB4, RORA, TRAPPC8, FBXO28, PLAGL1, RBM34, HUS1, ERRFI1, PTGS1, HS3ST1, SCPEP1, CRABP2

Column: pcbi.1010761.s009.xlsx-Epi_GEMs-V824
Genes (45): PAQR3, TAF1C, PDPK1, KLF9, GABPB2, PLCG2, SBF2, CALML5, TRIM5, ZAP70, ARL8B, ZNFX1, FRYL, CASP10, SUPV3L1, RNF130, FRMD3, PRPF3, AP5B1, ZNF182, FKBP4, KCTD2, UBA1, STAT5A, SYNJ1, CCDC180, ENDOV, MED15, TFCP2, ABHD5, POMT1, S100PBP, CLEC2D, DGKH, ZNF451, FBXO11, FCHSD2, CNBD2, XPO4, NEIL1, TTC32, ZNF263, PLPP1, TIMP3, CNOT4

Column: pcbi.1010761.s009.xlsx-Epi_GEMs-V825
Genes (48): NELL2, HERC6, CLU, VPS18, C2orf42, TOX, KDM3B, ZRANB1, CWC22, RNF6, PBRM1, CNKSR3, NFX1, PRRC2B, SOBP, CRIM1, DDIT3, SDR39U1, RAPGEF1, SNAP47, ADAMTS1, ZNF280B, SRCAP, CMTR2, LTB4R, RELT, ZNF354B, SFSWAP, DUSP6, RBP7, CRTC1, PYGL, NUDCD3, VPS13A, AMFR, FOSB, KIAA0232, CCDC14, RETREG3, PNPLA6, ZNF577, MAP2K4, MAFK, RAB11FIP4, MYO6, LETM2, CLMB, PCIF1

Column: pcbi.1010761.s009.xlsx-Epi_GEMs-V826
Genes (45): TGFA, RGS16, STXBP2, ZFAND2A, SRGAP2C, TMEM170A, TMEM167B, DIS3L2, SPEF2, IL24, UBE4A, ZGLP1, KLHL8, ESCO1, CES2, KIAA2013, VPS36, PCNX1, CPD, RNF122, MMP14, IRS2, PXK, TRMT6, NUFIP2, GXYLT1, UBA1, ENPP4, ELAPOR1, FAM91A1, MAP1B, GDPD5, KIF1B, EPS8L1, CNEP1R1, AP2B1, FAM110A, KAT2B, ZNF280D, H3-5, RBM22, ARHGAP29, SGPP1, RGS3, PLPPR2

Column: pcbi.1010761.s009.xlsx-Epi_GEMs-V827
Genes (45): FCER1G, ZNF665, PDE4D, NMT2, POLG, LRRC75A, SMARCA2, WASHC1, DHRS9, DNAJC13, STRN, LRRN3, ATP11A, WAPL, H2AC6, RASSF6, BCL11A, KAT6A, UFL1, AKAP10, VPS36, DDX60L, FBXL5, ABCA7, RUFY2, XPO6, PRKCH, ABCD1, SNAI1, HCFC2, MVB12B, RPS6KA5, LGALS7, IER5L, ZDHHC20, CRTC3, MBD2, CDKN2AIP, PPIF, IP6K1, MYD88, ZNF184, PRRC2B, CDKN3, LY6K

Column: pcbi.1010761.s009.xlsx-Epi_GEMs-V828
Genes (44): YTHDF1, AGA, EZH1, STIM1, USP20, PIEZO1, SBNO1, TCOF1, ZSCAN26, ZFP90, ADNP, KAT6A, ETS2, INTS6L, LHFPL6, PNP, ZNF331, GNPAT, PITPNC1, ARIH2, VTI1A, CC2D1A, KLHL18, MTREX, HMOX1, CEPT1, FBN2, C1orf21, RNASE1, NSUN5, KIAA0232, CRTC2, BLM, PPP1R14B, SEMA6A, PRKRIP1, CAPN7, SLC20A1, SIK3, SQLE, ITFG1, TNRC18, SESN3, BCAT1

Column: pcbi.1010761.s009.xlsx-Epi_GEMs-V829
Genes (45): TTC12, CHD8, DTX3L, LENG8, LYNX1, TUBGCP6, DDHD2, RBM26, ZNF611, ENGASE, SUPT20H, TRIM13, PPOX, SETX, RREB1, MEMO1, LEPR, LGALS7, PANK3, LYRM7, BRCC3, C1orf174, ALG12, CPD, FADS3, CHFR, ZNF420, XPNPEP3, ERCC6, NRIP1, C15orf40, STAM, EEF1G, SLC4A8, NUP160, GPR160, TCTN3, TOX2, TAF8, FCSK, CDK1, ARID1B, DOCK9, VMAC, E2F5

Column: pcbi.1010761.s009.xlsx-Epi_GEMs-V830
Genes (45): SP1, SH2D3A, ATP11B, APOBEC3C, ZNF792, CAMK2D, C1orf54, AURKB, TWIST2, TTLL4, GMEB2, CKAP4, NUDT7, ETFDH, FMR1, INTS1, DNAAF9, CDKN2AIP, GPALPP1, CCDC32, MARK2, ELK4, HELZ2, ATG9A, FAM217B, ZSCAN9, HERC6, ARHGEF7, IRF7, USP22, HEXIM1, OSGIN2, KRT6A, BOD1L1, ZBTB4, DCLRE1C, CLMB, TAGLN, AASDH, NAGA, NFE2L3, SPRY1, CENPM, ZNF595, CARNMT1

Column: pcbi.1010761.s009.xlsx-Epi_GEMs-V831
Genes (43): NUDT16, RARA, CPQ, TRIQK, FKBP4, PPP1R10, STMN3, KLF2, ULK2, SERTAD3, ALG11, PRRT3, WDFY3, NEK4, GOLGA4, RBM10, TUBB4B, ZNF33A, TP53I11, ERN1, IL12RB2, CLCN6, TNRC6A, SLC27A2, WDR37, PHACTR4, GNPAT, NAB1, SERPINE1, ZNF318, LSR, PHF21A, ERGIC1, KCTD12, IQCB1, CMTR1, MED15, TIA1, GMPR, ZNF211, UBN2, SMNDC1, INTS1

Column: pcbi.1010761.s009.xlsx-Epi_GEMs-V832
Genes (45): DNAJC13, OPA1, SPG11, ELL2, BRCC3, LAMC2, TBC1D19, TGFB3, MFGE8, CEP78, CREBZF, SCAI, ITPRID2, ARRDC3, ARID4A, FCER1G, ZNF561, MYLK, NPLOC4, KRT8, BCOR, WASHC2C, APOBEC3D, CYB5R5, USP25, CPVL, PPIAL4G, TBPL1, MYL2, WDR11, NUDT16, CES2, IL10RA, GAPVD1, ACSL6, RXRB, RFX2, IPMK, MTREX, METTL15, TRIOBP, RAF1, ABHD5, ZNF148, RORA

Column: pcbi.1010761.s009.xlsx-Epi_GEMs-V833
Genes (45): NUP160, UBXN2B, WIPF2, ADGRG1, ZNF445, HGSNAT, APOC1, MIGA2, ABCA1, AXIN1, FEM1C, DENND4A, MIIP, AUTS2, PCID2, CEBPA, HILPDA, KPNA6, NLRP1, ZNF669, MMD, EZH1, METTL16, LTA4H, KCTD21, SELENON, HHAT, IRF2BP2, EME2, MYD88, PCNA, NLRC5, TTL, NAMPT, AMMECR1, ACAD8, CSGALNACT1, ARB2A, CST6, FSAF1, NMB, NBN, MNT, TMEM40, TMF1

Column: pcbi.1010761.s009.xlsx-Epi_GEMs-V834
Genes (47): FHIP1B, ATG2B, SYNE1, SETBP1, ANKRD44, TMEM156, FUOM, GTF2H2C, FLT1, H2AC25, GZMB, AGO3, CYP27A1, BOLA2B, GOLGA4, SLC35E3, DAGLB, MXI1, TSC1, CTBS, IVNS1ABP, METTL3, ACAP3, RAB2B, GM2A, TNRC6A, ANAPC1, ZNF225, ACTR3B, TBC1D14, DAAM1, TRMT10B, LYST, DIP2A, THRA, EXOSC6, VWA1, SDR39U1, MBD6, CCDC126, ZFYVE16, MYCL, ARMC5, CNTRL, LEF1, DTNBP1, ACLY

Column: pcbi.1010761.s009.xlsx-Epi_GEMs-V835
Genes (44): RUNX1T1, GGA2, ABHD10, LRIF1, SLC30A7, AGO1, PSD4, EIF2AK3, BCAS3, RPS6KB1, RCAN1, BEX3, EVI5, SLCO4A1, TDP1, CSGALNACT2, CPEB4, NCBP3, MMEL1, MMP23B, ZNF407, IREB2, HACE1, TUBGCP5, PPP1R15B, STX3, HCAR3, STARD3, RAB3D, SAP30, GON4L, NLRP1, USP7, CEPT1, HAVCR2, RIMKLB, GABPA, CCAR2, IL4I1, PANK3, CMTR2, PARP12, CTSS, RNF111

Column: pcbi.1010761.s009.xlsx-Epi_GEMs-V836
Genes (43): BTBD7, GPM6B, EML3, FASTKD5, PPP6R1, SESN2, REXO1, GABPB2, IL32, IRAK2, SP2, HERC5, USP19, PGD, ARSA, ANKRD28, SMOC2, KIDINS220, C2orf69, STX3, ING5, HDC, TOP2A, KIFC2, MYO7A, FRYL, SLC25A36, USPL1, PASK, KAT8, UBR3, DIRAS3, HDAC10, ZNF844, GRAP, LDLR, MUC1, HIF1AN, URI1, MED15, RELCH, ATXN2, KLHL9
